Paper: PMC13728929
Source: Rummagene, which extracts columns of genes from supplementary tables. Genes are given as human symbols even where the study used another organism, and not in the table's order.

Column: DataSheet3.csv--Gene
Genes (47): MMP2, CCL5, CXCL9, CDH2, PRF1, CD8A, BATF3, STAT1, CXCL12, GZMB, FAP, TGFB1, TAP1, ZEB1, AXIN2, NKG7, HLA-C, TAPBP, MYC, NLRC5, PSMB10, ACTA2, HLA-A, PSMB8, IDO1, B2M, HLA-DRA, SNAI1, PSMB9, XCR1, VIM, TAP2, CTNNB1, LEF1, TCF7, COL1A1, GNLY, CLEC9A, MMP9, CD8B, GZMA, HLA-B, SNAI2, CXCL10, FN1, COL1A2, IFNG

Column: DataSheet4.csv--gene
Genes (11): PDCD1, SIGLEC15, VSIR, HAVCR2, CD276, CTLA4, TIGIT, ADORA2A, CD274, LGALS9, LAG3

Column: DataSheet4.csv--label
Genes (6): TIGIT, CTLA4, LGALS9, ADORA2A, SIGLEC15, LAG3
